Paper: PMC9528698 (part 39 of 51)
Source: Rummagene, which extracts columns of genes from supplementary tables. Genes are given as human symbols even where the study used another organism, and not in the table's order.

Column: NIHMS1835045-supplement-Supp_table_11_12.xlsx-TTN_control-Gene
Genes (456): ABAT, ABCG2, ACAA2, ACE2, ACKR4, ACSS3, ACTR6, ADAM22, ADI1, AGPAT5, AIG1, AK4, AKTIP, ALDOB, ALG13, ANKRA2, ANTXR2, APC, APPL2, ARHGAP24, ARHGAP26, ARHGAP42, ARRDC3, ASNSD1, ATAD2, ATG2B, ATG4C, ATOH8, ATOSA, ATP2C1, ATPSCKMT, B3GALNT2, B3GALT5, BAIAP2, BBOF1, BCL2, BICD1, BLMH, BRCA1, BRD8, BTBD8, C11orf65, C12orf56, C12orf60, C1QTNF7, C1orf21, C21orf91, C5AR1, C5orf34, C5orf46, C6, CACTIN, CASD1, CASQ2, CAST, CAT, CBFB, CC2D2A, CCDC122, CCDC146, CCDC24, CCDC25, CCDC39, CCDC6, CCDC7, CCDC82, CCDC93, CCNB1IP1, CCND1, CDC14A, CDC37L1, CDKL5, CEP43, CEP44, CEP95, CFAP221, CFAP58, CFAP69, CFAP70, CHD1L, CHKA, CHST10, CHST3, CLEC16A, CLHC1, CLTCL1, CNST, COLQ, COPS7B, COTL1, COX10, CPED1, CYLD, CYP2J2, CYP2U1, CYP46A1, DAAM2, DCBLD2, DDX60, DHFR, DHRS11, DHRS3, DNAI7, DOCK5, DPYSL2, DSC1, DUSP11, DYNC1I1, EAF2, ECHDC3, EHHADH, EIF4E3, EIF4EBP2, ELMOD2, ELOVL6, EPB41L4B, EPHA7, ERAP1, ERCC4, ERCC6, ERI2, ERN1, ETV5, EXOC6, EXOG, EXOSC9, FAM161A, FAM186A, FAM204A, FAM221A, FAM227B, FAM241A, FAN1, FASTKD1, FGFR1OP2, FGL2, FKBP5, FLACC1, FLG, FMO4, FNDC3B, FOXO3, FREM2, GDAP1L1, GEMIN8, GEN1, GIN1, GK, GK3, GLRB, GPCPD1, GPR137C, GPR173, GREB1, GREB1L, GUF1, GXYLT1, HACL1, HBA2, HBB, HBP1, HDAC7, HDDC2, HEBP2, HEG1, HEPH, HLF, HMGN1, HMGN2, HSPH1, HYAL4, IFT54, IKZF2, ILDR2, IMPA1, INTS13, INTS3, INTU, IPO11, IPO8, JAK2, JARID2, KATNIP, KCNAB2, KCNJ3, KCNMB2, KCTD1, KHDC1, KIAA0825, KIAA1217, KLHL3, KLHL36, LAS1L, LCA5L, LCN12, LDLRAD4, LEPR, LGI4, LIAS, LIN7A, LMLN, LMO7, LMOD1, LPIN1, LTBP1, LTN1, MADD, MAEL, MAOA, MAP2, MAP3K3, MAP9, MATN2, MBOAT2, MCMDC2, MEAF6, MED14, MED30, MFAP3, MIER3, MIPEP, MIS12, MLF1, MOAP1, MPHOSPH6, MPP4, MRPS31, MSH3, MTFR1, MTM1, MTMR14, MTRF1, MTURN, MYOZ2, NAA16, NAAA, NBN, NCBP3, NCKIPSD, NCR3LG1, NEK3, NEURL1B, NFE2L1, NFKBIA, NHLRC3, NMNAT3, NNAT, NNT, NPL, NPPB, NPR3, NSDHL, NSUN2, NUDT6, NUP62CL, OGDHL, OGT, OSBPL11, OSBPL1A, OSBPL6, OSER1, PAFAH2, PANK1, PAQR3, PARP8, PARVA, PCSK5, PDCD4, PDE7A, PDLIM1, PDZD2, PEBP4, PEX1, PGAP2, PGM3, PHF21B, PHKA2, PHLDA1, PHYHD1, PIK3C3, PIK3IP1, PIK3R1, PIP4P2, PKD2, PLA2G5, PLCE1, PNMT, POLR3F, PPP2CB, PPWD1, PRDM4, PREP, PRICKLE2, PRIMPOL, PSMD8, PSTK, PTCH1, PTPN1, PTPN11, PTPN14, PTPN3, PTPRM, PUS10, PWWP3B, RAB11FIP1, RAD21, RANBP17, RAPGEF3, RASAL2, RASSF4, RASSF9, RBBP7, RBKS, RBL2, RCN2, RERGL, RHBDL2, RHOBTB1, RIDA, RIMOC1, RMDN2, RMND5A, RNF146, RNF217, RORA, RPGR, RPGRIP1L, RPS6KA2, RRAS2, RSRP1, RTTN, SCGB3A2, SEL1L, SESN1, SETDB2, SGTB, SHC4, SHOC1, SHQ1, SHROOM3, SIRT5, SLAIN2, SLC11A2, SLC16A12, SLC16A9, SLC1A3, SLC24A5, SLC25A27, SLC25A28, SLC25A29, SLC25A30, SLC25A32, SLC25A5, SLC35G1, SLC38A6, SLC46A3, SLC49A4, SLC4A7, SLC5A1, SLC66A2, SLC6A6, SLC7A8, SLC9B1, SLX4IP, SMAD9, SMC6, SMCR8, SMOC2, SORT1, SOS2, SPEF2, SPI1, SPINK1, SPINK9, SPMIP6, SPRED2, SRCIN1, STAT4, STRADB, SUGT1, SULT1C4, SYDE2, SYN3, SYNE2, TACR1, TAF11, TBC1D1, TBC1D32, TBPL1, TCAIM, TCAP, TDRD9, TERF2, TFB2M, TFDP2, TIMMDC1, TMEM139, TMEM185A, TMEM71, TMEM8B, TMTC1, TPP2, TPST1, TPST2, TRAK2, TRNP1, TRUB1, TSSK3, TTLL7, TUB, TUBE1, TXLNB, UBR4, UGCG, UNC80, UPP1, URB1, USP53, UST, UTP23, VCL, VPS41, VWA5B1, WASF3, WASHC2A, WDCP, WDPCP, WDR35, XKR9, XPO1, XPR1, YEATS4, YWHAG, ZBTB16, ZC3H8, ZDHHC18, ZDHHC21, ZMAT1, ZNF106, ZNF189, ZNF350, ZNF441, ZNF471, ZNF518A, ZNF528, ZNF578, ZNF678, ZNF684, ZNF701, ZNF736, ZNF827, ZNF844, ZSCAN20, ZSCAN30, ZUP1, ZYG11B

Column: NIHMS1835045-supplement-Supp_table_28_6.xlsx-LMNA_control-Gene
Genes (279): AASS, ABCA10, ABCA5, ABHD3, ABO, ADAM17, ADARB2, ADCY9, ADGRF5, ADGRG7, ADIPOR2, AFF2, AFF3, AGFG2, AK3, AKAP11, AKT3, ALDH1A1, ALDH1L2, ALDH6A1, ANKRD6, ANKS1A, ANKS1B, APBA1, APBB2, APP, ARHGAP10, ARHGAP21, ARHGEF7, ARL15, ASIP, ASTN1, ATOSA, ATP10A, ATP10D, BAIAP2L2, BBOF1, BCKDHB, BCL2, BICC1, BMP2, CACNA1A, CAMK1D, CARMIL1, CCDC68, CCN2, CCND3, CDK14, CDK19, CDK6, CDS2, CEP350, CEP85L, CERS6, CFAP70, CHST7, CLIC4, CLMN, CLTCL1, CNOT6L, COL25A1, CPEB3, CPM, CRTC3, CSAD, CTDSPL, CTIF, DENND1A, DENND3, DGKB, DNAI4, DOCK5, DOCK9, DOK6, EEF1A2, EFHD1, EFNB2, EGFR, ELF1, ERC1, EVA1C, EVL, EZR, F10, FAM107B, FAM117B, FAT3, FBXO32, FILIP1, FKBP5, FLT1, FNBP1L, FOXN3, FOXO1, FOXO3, FRAS1, FTCDNL1, FTO, FUT8, GALNT2, GHR, GNAL, GNB5, GRB10, GRID2, HBB, ICA1L, IGF1R, IL3RA, INSR, IP6K2, IQSEC1, IRAK3, ITPKC, JADE1, JAK1, JAK2, KALRN, KAT6B, KCNAB1, KCNB1, KCNQ3, KDM7A, KLF12, KLF2, KLF7, KLHL29, KREMEN1, LAMB1, LARGE1, LATS2, LEKR1, LEPR, LMX1B, LONRF1, LPP, LRRC8A, MAP2, MAP2K6, MAP7, MED13L, MEF2D, MERTK, MOB3B, MOK, MTM1, MTSS1, MYADM, MYH11, MYLIP, N4BP2L1, NBN, NCKIPSD, NCOA2, NCOA3, NDUFAF6, NEDD9, NEXN, NFASC, NFIA, NHSL1, NPAS3, NPIPB5, NPPA, NPPB, NTRK3, PACSIN2, PAPSS2, PARD3B, PARVB, PDLIM1, PER1, PHLPP2, PICALM, PID1, PIGZ, PIP4K2A, PIWIL4, PLD5, PLEKHG1, PLOD1, PLXNA2, PPM1B, PPM1H, PPP1CB, PPP2CB, PTGDR2, PTPN13, PTPN14, PTPN9, PTPRG, RAB8B, RAPGEF1, RAPGEF2, RAPGEF5, RASAL2, RBM14-RBM4, RCAN2, REPS1, REPS2, RFTN1, RFTN2, RGCC, RGS7BP, RIMKLB, RNF115, RNF180, RPS6KA2, RRAS2, RTN4, RYBP, SAMHD1, SAP25, SCN7A, SGMS1, SHOC1, SKI, SLBP, SLC12A2, SLC24A3, SLC25A29, SLC25A33, SLC38A2, SLC39A11, SLC44A1, SOS2, SOX13, SPIN1, SPOCK1, SPSB1, SRGAP1, SSBP3, STIM1, STK17B, STK39, STON1-GTF2A1L, SWAP70, TAMALIN, TENT4B, TFDP2, TIPARP, TMEM50B, TMEM51, TMEM74B, TMTC1, TNFRSF21, TOGARAM2, TOM1L2, TOR1AIP1, TOX2, TPM1, TRIM22, TRIM5, TRIO, TSC22D3, TSHZ3, TUB, TUBA1C, UBAC2, UBN2, ULK2, UNC13B, UPB1, USP12, UST, VCL, WASF2, WWC2, YPEL1, ZBTB16, ZBTB8A, ZFAND5, ZFHX3, ZMYND8, ZNF189, ZNF385D, ZNF704, ZNRF3, ZRANB1

Column: NIHMS1835045-supplement-Supp_table_28_6.xlsx-PKP2_control-Gene
Genes (237): ABHD3, ABO, ADARB2, ADIPOR2, AFF1, AFF2, AKAP12, ALDH1A1, ANKRD30B, ANKS1A, ANXA1, APBA1, APBA2, APBB2, APP, ARHGAP10, ARHGAP21, ARHGEF7, ARL15, ARSJ, ASIP, ASTN1, ATOSA, ATP8A2, ATP9A, BACH2, BAIAP2L1, BASP1, BCL6, BICC1, BMP2, BTN3A1, C1orf56, CACHD1, CARMIL1, CCL3, CCL4, CCN1, CCN2, CCND3, CDK19, CDK6, CDKL1, CDS2, CERS6, CITED2, CLIC4, CNIH3, CNTNAP2, COL25A1, CPEB3, CPM, CPNE4, CSRNP3, CTDSPL, CTNNA2, CTTNBP2, DENND1A, DEPTOR, DOCK4, DOK6, DPY19L2, EFHD1, EGFR, EGR1, ELMO1, EPHA4, ERC1, EVA1C, EVL, FAM117B, FBXO32, FHL1, FKBP5, FLT1, FMN1, FNBP1L, FNIP2, FOS, FOSB, FOXN3, FOXO1, FOXO3, FRAS1, FSHR, GHR, GNAL, GNB5, GRID2, GRM8, HBA2, HBB, HLA-DRA, HLA-DRB1, HLF, HNRNPH1, ICA1L, IGF1R, IL3RA, INSR, IQSEC1, IRS2, ITGA4, ITIH5, JADE1, JUND, KALRN, KAT6B, KCNAB1, KCNB1, KCNQ3, KCNT2, KIF13A, KIF3A, KLF12, KLF2, KLF7, KSR2, LARGE1, LEPR, LGR4, LRRK1, LRTM1, LUM, MAML3, MERTK, MFHAS1, MIB1, MOB3B, MTSS1, MYADM, MYO10, NAALADL2, NARS2, NCALD, NCKIPSD, NCOA3, NDUFAF6, NEDD9, NFATC2, NFIA, NHSL1, NKAIN2, NMT2, NPAS3, NPIPB3, NRG1, NTRK2, NTRK3, PAFAH2, PARD3B, PDLIM1, PHLPP1, PICALM, PID1, PIGU, PIP4K2A, PLD5, PLEKHG1, PLXDC2, PNPLA7, PPM1E, PPM1H, PPP1R3E, PRICKLE2, PRKAR2A, PTGDR2, PTPN13, RAB8B, RANBP9, RAPGEF1, RAPGEF2, RAPGEF4, RAPGEF5, RASAL2, RCAN2, REPS2, RFTN1, RFTN2, RGCC, RGS7BP, RHOB, RIMKLB, RNF115, RPS6KA2, RTCA, SAMHD1, SARAF, SCN7A, SCRN1, SELENOP, SESN3, SGMS1, SIL1, SLBP, SLC12A2, SLC24A3, SLC25A29, SLC30A10, SLC39A11, SLC44A1, SLC9A3, SOS2, SPSB1, SRGAP1, STIM1, STK17B, STOX2, SWAP70, TENM4, TENT4B, TFDP2, THRB, TIPARP, TMEM38B, TMEM51, TMTC1, TNFRSF21, TNRC6B, TOX2, TRIM22, TRIM5, TSC22D3, UBAC2, ULK2, UPB1, UPP2, VCL, WASF2, WWOX, YPEL1, ZBTB16, ZFAND5, ZNF385D, ZNF704, ZNF831, ZNRF3

Column: NIHMS1835045-supplement-Supp_table_28_6.xlsx-PVneg_control-Gene
Genes (72): ABO, AGO4, ANKS1A, APBA1, APBB2, ARL15, ASTN1, BICC1, CARMIL1, CATSPER2, CCN2, CCND3, CD84, CDH8, CDK6, CPEB3, CSMD1, DCAKD, DOK6, EFHD1, ERC1, FKBP5, FLT1, FNBP1L, FOXN3, FOXO1, FOXO3, GABPB2, INO80D, INSR, ITIH5, KCNQ3, L3MBTL4, LRP5, MIB1, MOB3B, MTSS1, NCOA3, NHSL1, NPPB, PACSIN2, PID1, PLEKHG1, PLOD1, PPM1E, PTGDR2, PTPN9, RAB8B, RASAL2, RCAN2, RGPD2, RGS7BP, RNF115, SAMHD1, SLC30A10, SLC44A1, SLC6A1, SNTB1, SPECC1, SPSB1, STYXL1, TMEM51, TMTC1, TNFRSF21, TOX2, VCL, WASF2, XG, ZBTB16, ZNF385D, ZNF627, ZNF704

Column: NIHMS1835045-supplement-Supp_table_28_6.xlsx-RBM20_control-Gene
Genes (44): AFF2, ATOSA, BMP2, CARMIL1, CCN2, CTDSPL, DNAI4, DOCK9, ETV5, FKBP5, FLT1, FOXO1, FOXO3, GRM8, HBB, ICA1L, ITGA10, KALRN, KCNB1, MERTK, MOB3B, MTSS1, NCKIPSD, NCOA3, NHSL1, NOS1AP, NOTCH2, NPPB, PID1, PIGZ, PLD5, PTGDR2, PTPN13, RAB8B, RASAL2, RGCC, RGS7BP, RNF115, SCN7A, SHOC1, SLC44A1, SRGAP1, TIPARP, ZNF483

Column: NIHMS1835045-supplement-Supp_table_28_6.xlsx-TTN_control-Gene
Genes (172): AASS, ABCA10, ABCA5, ABCA6, ABHD3, ABTB2, ACTA1, ADARB2, ADGRF5, AFF3, AGFG2, ALDH1L2, ALDH6A1, ANKS1A, APBA1, APP, ARHGEF7, ARL15, ASTN1, ATOSA, ATP10A, ATP10D, BACH2, BICC1, BMP2, CARMIL1, CAT, CCN2, CCND3, CERS6, CFAP70, CHST10, CLMN, CPEB3, CSAD, CTDSPL, DENND1A, DENND3, DIP2C, DNAI4, DOCK9, DOK6, EFHD1, EGFR, ELOVL5, EPHA4, ERC1, EVA1C, EZR, FAM117B, FAM20C, FBXO32, FHL1, FILIP1, FKBP5, FLT1, FNBP1L, FOXN3, FOXO1, FOXO3, FRAS1, GABRB3, GHR, GNAL, GNB5, GPCPD1, GPM6B, GRM8, GSAP, ICA1L, IGF1R, IL1RAPL2, INSR, IP6K2, IQSEC1, IRAK3, ITGA10, ITGA4, ITIH5, JMY, KALRN, KAT2B, KCNAB1, KCNB1, KCNQ3, KDM3A, KLF12, KREMEN1, LAMA2, LARGE1, LDLRAD4, MB, MERTK, MOB3B, MTSS1, MYL2, NCALD, NCKIPSD, NCOA3, NDUFAF6, NFASC, NFIA, NHSL1, NMT2, NPAS2, NPAS3, NPPA, NPPB, NRK, PARD3B, PDLIM1, PID1, PIGZ, PIP4K2A, PLD5, PLOD1, PLXDC2, PNPLA7, PPM1H, PRICKLE2, PTGDR2, PTPN13, PTPN14, PWWP3B, RAB8B, RADIL, RAPGEF2, RAPGEF5, RARB, RASAL2, RCAN2, REPS2, RFTN2, RGS7BP, RIMKLB, RNF115, ROR1, RPS6KA2, RRAS2, RREB1, SAMHD1, SCN7A, SIL1, SLC12A2, SLC1A3, SLC44A1, SPATA6, SPSB1, SRGAP1, SSBP3, STOX2, TFDP2, TIPARP, TMEM50B, TMEM51, TMEM74B, TMTC1, TNFRSF21, TNNC1, TOX2, TPM1, TRIM22, TSC22D3, TUB, UPP2, WBP2, XPR1, YPEL1, ZBTB16, ZFAND5, ZNF385D, ZNF704

Column: NIHMS1835045-supplement-Supp_table_34_12.xlsx-LMNA_control-Gene
Genes (223): AASS, ABLIM1, ABLIM3, ACER2, ACSM3, ACTN4, ADAM9, ADGRF4, ADIPOR2, AFDN, AGTPBP1, AKAP12, AKT3, AMPH, ANKRD29, ANKRD36, ANO2, ANXA3, ARHGAP10, ARHGAP26, ATAD2, ATOH8, ATP10A, B4GALT1, BAIAP2, BMP6, BTNL9, C1orf21, CA2, CA4, CA8, CABP1, CACHD1, CCDC85A, CCN1, CDH24, CDH5, CDK6, CDKN1C, CELF2, CERK, CERS6, CHST3, CLDN5, CLEC1A, CLEC2B, CLIC5, CNTNAP3B, COL25A1, COL4A1, COL8A1, CORO2B, CRIM1, CSGALNACT1, CSRNP1, CTDSPL, CXCL10, DACH1, DCLK2, DDAH1, DEPTOR, DGKH, DIPK2B, DOC2B, DOCK9, DTNA, DUSP6, DYNLT5, EBF3, EDN1, EEPD1, EFEMP1, EGFR, ELL2, ELMO1, EMP1, EPB41L2, ERRFI1, ESYT2, F8, FGD4, FILIP1, FKBP5, FLI1, FLNB, FLT1, FLT4, FMO2, FNBP1L, FOS, FOSB, FOSL2, FOXO3, FRAS1, FRMD4A, GALNT15, GDF7, GFOD1, GLIS3, GNAI1, GPIHBP1, GRB10, HAUS8, HMCN2, IGF1R, IGFBP3, IL1RAPL2, INHBB, IRAK3, ITGAV, ITGB5, ITPRIP, ITSN1, JAG2, KALRN, KCNB1, KCNT2, LAMA3, LAMB1, LAMB4, LHFPL6, LHX6, LIMCH1, LMCD1, LNX1, LRRC32, LRRC4C, LTBP1, MAGI1, MAP2, MCF2L, MCL1, MCTP1, MEOX2, MGAT3, MGLL, MT1X, MTUS2, MYO10, MYO1B, NAV2, NDNF, NEDD9, NEURL1B, NMT2, NOTCH4, NR4A1, NRG1, NRP2, ODF2L, PAWR, PDCD4, PDE2A, PDE4B, PDGFB, PDLIM1, PDZD2, PDZRN3, PER1, PHACTR2, PIK3R6, PIP4K2A, PLB1, PLCG2, PLCXD3, PLOD2, PLXDC2, PODN, PPARG, PPM1H, PPP1CB, PPP4R4, PRAG1, PREX2, PROM1, PTGS2, PTPN1, RAPGEF2, RAPGEF3, REPS2, RGCC, RGL3, RIMKLB, RIPOR2, RND3, ROBO4, RORA, RPGR, RXFP1, SASH1, SEC14L1, SEMA5A, SERPINE1, SERPINE2, SGIP1, SGK1, SH3BGRL2, SH3RF1, SIPA1L1, SIPA1L2, SLC25A27, SLC26A7, SPECC1, SPSB1, SUSD6, SVEP1, SYN2, SYT7, TACC1, TANC1, TCF4, TCIM, TEX53, TIPARP, TSC22D2, TSPAN13, TUSC3, TYRO3, UNC13B, VWF, YBX3, ZBTB16, ZNF385D

Column: NIHMS1835045-supplement-Supp_table_34_12.xlsx-PKP2_control-Gene
Genes (262): AASS, ABLIM3, ACKR3, ACSL3, ADAMTSL1, ADGRB3, ADGRG6, ADIPOR2, AFF1, AIF1L, AKAP12, AKT3, ANKRD20A1, ANKS1A, ANXA3, AR, ARFGEF2, ARHGAP10, ARHGAP24, ARHGAP26, ARHGEF7, ARRDC2, ASAP1, ASAP2, ATOH8, ATP10A, B3GNT5, B4GALT1, BAIAP2, BTG2, BTNL9, CA2, CA4, CABP1, CARMIL1, CAVIN2, CCDC85A, CCND1, CCND3, CD109, CD36, CD82, CDA, CDKN1C, CERS6, CHST3, CLEC1A, CLMN, CMC1, COL8A1, CORO2B, CPAMD8, CRACDL, CSGALNACT1, CSRNP1, CTTNBP2, CX3CL1, CXCL1, CXCL2, CXCL3, CYB5A, CYP4B1, CYP7B1, CYTH3, DBF4, DDIT4, DEPTOR, DGKH, DOCK5, DOCK9, DPP7, DPYSL2, DUSP1, DUSP6, EEPD1, EGFR, EGR1, ELL2, ELMO1, EPB41L2, EPB41L5, EPHA4, ESYT2, F13A1, F8, FAM13C, FAM78A, FBXO42, FCHSD2, FGD4, FKBP5, FLNB, FLT1, FLVCR2, FMNL2, FOS, FOSB, FOSL2, FOXO3, GAS7, GATA6, GFOD1, GPSM3, GRB10, GSAP, HBB, HECTD4, HIF3A, HLA-DQA2, HLA-DRA, HS6ST1, HS6ST3, IER5, IFFO2, IL16, IP6K2, IP6K3, IRAK3, ITGB5, ITGBL1, ITPKC, ITPRIP, ITSN1, JDP2, JUND, KALRN, KCNIP4, KCNK1, KIAA1549L, KLF2, KLF6, KLF7, KLF9, L3MBTL4, LDLRAD4, LHFPL6, LIFR, LNX1, LPL, LRP1B, LSS, LVRN, MAMDC2, MAN1A1, MAP2, MCF2L, MEOX2, MRNIP, MT1A, MT1E, MT1X, MT2A, MXD4, MYO10, NAV2, NCALD, NEDD4L, NEDD9, NET1, NEURL1B, NFIA, NFKBIA, NHSL1, NOTCH4, NR4A1, NR5A2, OSBPL2, PALD1, PCDH19, PDCD4, PDE4B, PDGFC, PDK4, PDLIM1, PDZD2, PDZRN3, PDZRN4, PER1, PIAS1, PIK3C2A, PKHD1L1, PLCXD3, PLEKHA2, PLXDC2, POLA1, POSTN, PPARG, PPFIBP1, PPM1H, PPP1CB, PRDM11, PRKAR2B, PRKX, PTH1R, PTPN1, PTPRG, PTPRM, PWWP3B, RASAL2, RASL10A, RCSD1, RGCC, RIMS1, RNF115, RORA, RUNX1T1, SCGN, SCN3B, SEC14L1, SELENON, SEMA3D, SEPTIN9, SERPINE1, SH3RF1, SIGLEC1, SIPA1L1, SLC22A23, SLC2A3, SLC41A2, SLC4A4, SLCO3A1, SMTN, SNED1, SNTB2, SNTG2, SORBS1, SORBS3, SPRED2, SPSB1, SRGAP2, ST3GAL1, SULT1B1, SUSD4, SUSD6, SYN3, SYT11, TACC1, TAMALIN, TBC1D10A, TBCD, TBPL1, TCEANC, TCIM, TEAD1, TIMP3, TIPARP, TLE1, TMEM132C, TMEM204, TNFAIP3, TNNT3, TPO, TSC22D3, TSPAN14, UNC13B, VAV3, VCAM1, WDFY2, XAF1, ZBTB16, ZBTB46, ZFP36

Column: NIHMS1835045-supplement-Supp_table_34_12.xlsx-PVneg_control-Gene
Genes (173): ABLIM3, ADGRL4, AGMO, ANKRD29, ANXA3, ARHGAP18, ARHGEF28, ARHGEF3, ATOH8, ATRNL1, B3GNT5, BATF2, BICC1, BMP6, BTNL9, CA2, CA4, CABP1, CACHD1, CCDC194, CCDC85A, CCN1, CD300LG, CD36, CDC14B, CHSY3, CIITA, CLEC2B, CLIC5, COL8A1, CRISPLD1, CSGALNACT1, CSMD1, CTDSPL, CXCL10, DACH1, DDAH1, DDX60L, DEPTOR, DIPK2B, DOCK9, DUSP6, EBF3, EDN1, EEPD1, EFEMP1, ELN, EMP1, EPB41L3, EPHA3, EPSTI1, EXOC3L1, F8, FGD4, FILIP1, FKBP5, FLT4, FOS, FOSB, FOXN3, FRMD4A, GBP1, GBP2, GBP4, GDF7, GFOD1, GNAI1, GPR179, GRB10, HEY1, HLA-DMB, HPCAL1, ID2, IDO1, IFI44L, IFIH1, IFIT1, IFIT3, IL7R, IRF7, JAG2, JAML, KALRN, KCNT2, KCTD8, LNX1, LRRN2, MAGI1, MAML2, MAP2, MAP3K5, MARCHF4, MCF2L, MCF2L2, MCTP1, MDGA2, MEOX2, MGAT3, MGLL, MLEC, MPP2, MTUS2, MX1, MX2, MYO1E, NAV2, NEURL1B, NLGN4Y, NOTCH4, NR5A2, NRG1, NRP1, NRP2, OAS1, OAS3, PARP14, PATL2, PAWR, PDE10A, PDE4B, PDGFB, PDZD2, PIK3R6, PLCB1, PLCB4, PPARG, PREX2, PWWP3B, REPS2, RGCC, RIN3, RIPOR2, RNF152, RNF213, RSAD2, SAMD9, SAMHD1, SEC14L1, SEMA3G, SERPINE2, SGIP1, SGK1, SHROOM3, SIPA1L2, SLC6A6, SLC9C1, SLFN12L, SPSB1, SSC5D, ST8SIA4, STAT1, SUSD6, SV2B, SYN2, SYTL3, TAFA5, TBCD, TBX3, TCF4, TMIGD3, TNNT3, TRIM5, TSHZ2, TSPAN13, UNC5B, UNC93B1, VCAN, VWF, WDFY1, XAF1, ZBP1, ZNF365, ZNF597

Column: NIHMS1835045-supplement-Supp_table_34_12.xlsx-RBM20_control-Gene
Genes (208): ABCA6, ABLIM1, ABLIM3, ACACB, ACSM1, ACSM3, ADAMTSL2, ADIPOR2, AIPL1, AKAP12, AKT3, ANKRD29, ANO2, ANXA3, ARHGEF37, ARID5B, ATAD2, ATOH8, ATP10A, B3GNT5, B4GALT1, BACH2, BAIAP2, BMP6, BTNL9, CA4, CA8, CACHD1, CBFB, CCDC85A, CCN1, CCN2, CD36, CDC42EP4, CDKN1C, CERK, CFH, CLEC1A, CLIC5, CMTM8, COBLL1, COL19A1, COL25A1, COL4A1, COL4A2, COL4A4, COL8A1, COLEC12, CORO2B, CSF2RA, CSRNP1, CYSLTR1, DDAH1, DHRS3, DIPK2B, DOC2B, DOCK9, DPYSL2, EBF3, EDN1, EEPD1, EFEMP1, EGFR, ELL2, ELN, EMP1, ENG, F8, FBLIM1, FGD4, FGF14, FILIP1, FKBP5, FLT1, FMNL2, FOS, FOSB, FOSL2, FOXO3, FOXP2, FRAS1, FRMD4A, FRYL, GALNT15, GDF7, GFOD1, GLIS3, GNAI1, GRB10, HBA1, HBA2, HBB, HTR4, IL1R2, ITGAM, ITGB5, ITPKC, ITPRIP, KALRN, KCNB1, KCNT2, KLF15, LHFPL6, LIFR, LNX1, LRCH2, LYST, MAGI1, MAN1C1, MAP2, MAP2K6, MATN2, MCF2L, MCL1, MCMDC2, MCTP1, MEDAG, MEOX2, MEX3C, MGLL, MMP16, MT1E, MT2A, MTUS2, MYH9, MYO1E, NCK2, NCOA7, NDRG1, NKTR, NLGN1, NMT2, NOTCH4, NR4A1, NR4A3, NR5A2, NREP, NRG1, NRP2, NTNG2, OMD, OSBPL1A, P2RY8, PCYT2, PDCD4, PDE2A, PDE4B, PDGFB, PDLIM1, PDZD2, PER1, PLCB4, PLCXD3, PLXDC2, PLXNA4, POFUT3, PPARG, PPP1CB, PRAG1, PRELP, PREX2, PTPRM, PTPRR, PWWP3B, PYGL, QRFPR, RASGRF2, REPS2, RGCC, RGL3, RGS6, RIMS4, RIPOR2, RUBCNL, SALL3, SAMD11, SEC14L1, SERPINE1, SGK1, SKIL, SLC26A7, SLC7A1, SMAP2, SNRK, SPSB1, STK38L, SUSD6, SVEP1, TAMALIN, TBCD, TCIM, TECPR2, TLR2, TMTC1, TMTC2, TNNT3, TPD52L1, TPO, TSC22D2, TSHZ2, UNC13B, VWF, WARS1, YBX3, ZBTB16, ZDHHC23, ZNF385D, ZNF704

Column: NIHMS1835045-supplement-Supp_table_34_12.xlsx-TTN_control-Gene
Genes (351): AASS, ABCA6, ABLIM1, ABLIM3, ACACB, ACSM1, ACSM3, ADAMTS5, ADIPOR2, ADRA1B, AFDN, AKAP12, AKT3, ALCAM, ALDH1A1, AMH, AMZ2, ANK3, ANKRD29, ANKRD30BL, ANO2, ANXA3, AR, ARHGAP10, ARHGAP24, ARHGAP26, ARL17B, ATAD2, ATOH8, ATP10A, ATP9A, ATRNL1, B4GALT1, BACH2, BAIAP2, BCL7A, BICC1, BICD1, BLCAP, BMP4, BMP6, BTNL9, C2CD4C, CA4, CA8, CABP1, CACHD1, CARTPT, CCDC175, CCDC85A, CCN1, CCN2, CCND3, CD109, CD300LG, CD36, CD82, CDH24, CDK6, CDKN1C, CERK, CERS6, CHST3, CLCN4, CLEC1A, CLIC5, CLMN, CNTNAP3B, COBLL1, COL25A1, COL4A1, COL4A2, COL4A4, COL8A1, COLEC12, CORO2B, CPAMD8, CSGALNACT1, CTDSPL, CTNNBIP1, CYP4B1, CYP4X1, DACH1, DAPK2, DAPL1, DCLK2, DDAH1, DDX60L, DENND3, DEPTOR, DGKE, DHRS3, DIPK2B, DOC2B, DOCK9, DPYSL2, DST, DTNA, EBF3, EDN1, EEPD1, EFEMP1, EGFR, ELL2, ELMO1, ELN, EMP1, ENOX1, EPAS1, EPB41L2, EPB41L3, ERI2, ERRFI1, F8, FAM78A, FARP1, FBF1, FBLIM1, FBXO25, FGD4, FGF14, FILIP1, FKBP5, FLT1, FLT4, FMNL2, FMO2, FOS, FOSB, FOXC2, FOXN3, FOXO3, FRAS1, FRMD4A, GABRP, GARRE1, GDF6, GDF7, GFOD1, GGT1, GGT5, GLIS3, GNAI1, GOLGA6L4, GPIHBP1, GRB10, GSE1, HECTD4, HNF4G, HS6ST1, HTR4, HYI, ICA1L, IGF1R, INHBB, INPP4A, IRAK3, ITGB5, ITGBL1, ITPKC, ITPRIP, ITSN1, JDP2, KALRN, KCNB1, KCNC4, KCNMB4, KCNQ1, KCNT2, KCTD16, KCTD8, KIAA1549L, KLF15, KLRD1, LAMB1, LAMC3, LDLRAD4, LEF1, LGR5, LHFPL6, LIFR, LMBR1, LMCD1, LNX1, LPL, LRRC1, LRRC75B, LRRN2, LSS, LTBP1, LURAP1L, LYPD6, MAN1C1, MAP2, MAP2K6, MCF2L, MCF2L2, MCTP1, MDGA2, ME3, MEOX2, MGLL, MMP28, MOV10L1, MPPED2, MRAP2, MRPL50, MT1M, MTARC1, MTUS2, MXD4, MYADM, MYO10, NAV2, NCALD, NDRG4, NEURL1B, NFATC1, NMT2, NOTCH4, NOX4, NR3C2, NR4A1, NREP, NRG1, NRP1, NRP2, OMD, OSBPL1A, PAPPA, PAWR, PCDH9, PDCD4, PDE4B, PDGFB, PDZD2, PDZRN3, PER1, PKD2, PLB1, PLCB4, PLCXD3, PLEKHA2, PLK2, PLPP4, PLXDC2, PPARG, PPM1H, PPP1CB, PPP1R16B, PRAG1, PRDM11, PRELID2, PREX2, PRKD1, PROM1, PRPH2, PSD3, PTCD2, PTPN5, PTPRB, PTPRM, PWWP3B, PXDC1, RAD51B, RAP2A, RAPGEF3, RASAL2, RASL10A, REXO5, RGCC, RGL3, RHBDF2, RIMS4, RIPOR2, RNF150, RNF152, ROBO3, ROBO4, RORA, RPS6KA2, RUNX1T1, SAMD11, SEC14L1, SEMA5A, SEPTIN8, SERPINE1, SERPINE2, SGIP1, SGK1, SH3BGRL2, SH3RF1, SH3RF3, SHROOM3, SIPA1L1, SKIL, SLC22A23, SLC25A29, SLC26A7, SLC7A2, SLC9C1, SMURF2, SNTB1, SOS2, SPDYA, SPON1, SPRED2, SPSB1, SRGAP2, SRGAP2B, STK24, SUSD4, SUSD6, SV2B, SVEP1, SYT15, SYTL4, TACC1, TAMALIN, TBCD, TBX3, TCF15, TCF4, TCIM, THAP4, THSD7B, THUMPD1, TIMP3, TIPARP, TMC7, TMTC1, TNFRSF21, TNNT3, TPM1, TPO, TSC22D3, TSHZ2, UNC13B, UNC5B, UNC5C, VCAN, VWF, WIPF3, XAF1, ZBTB16, ZBTB8A, ZFPM2, ZNF274, ZNF334, ZNF404, ZNF704

Column: NIHMS1835045-supplement-Supp_table_11_3.xlsx-control_LMNA-Gene
Genes (440): A2M, A2ML1, ABCA6, ABCG1, ABLIM2, ACMSD, ACTB, ACTG1, ACYP1, ADAMTS7, ADAMTSL3, ADCY3, ADGRE5, ADH1B, ADIRF, ADRB1, ADRB2, AFAP1, AK9, AKAP19, AKR1A1, APBB1, APEX1, APOBEC2, APOD, AQP4, ARF5, ARID3A, ARRB2, ASAP3, ASB10, ASB14, ATP2C2, ATP5ME, B3GALT2, B3GAT2, B4GALNT3, BANK1, BASP1, BCAM, BCKDK, BCL11A, BHLHE40, BICDL1, BLVRB, BMP7, C14orf119, C14orf180, C1R, C1S, C2orf68, C3, C5orf15, C8orf34, CA1, CALN1, CAPN1, CATSPERD, CCBE1, CCDC170, CCDC179, CCDC69, CCDC85A, CCDC9B, CCL2, CCR9, CDH18, CDH4, CELF4, CEP85L, CFAP418, CFAP92, CFD, CHL1, CHST12, CITED2, CLCF1, CLNK, CNTNAP3, CNTNAP5, COL15A1, COL24A1, COL6A2, COMTD1, CORIN, CORO6, COX17, CPS1, CREB3L1, CRIP2, CRIP3, CUTA, CXCL12, DCN, DDX39A, DEPP1, DHRS1, DISC1, DNAH11, DNAH2, DNAJC19, DNASE1L1, DOP1B, DPF3, DPP6, DSCAM, DUOX1, DUSP1, DYRK3, E2F5, EBF2, EDNRB, EFEMP1, EFHC2, ELF3, EMP2, EMP3, ENO1, ENO3, ENO4, EPHB1, EPOR, EVA1A, EXPH5, FABP4, FABP5, FADS2, FAM110D, FAM120C, FAM219B, FAM43A, FAM76A, FBLIM1, FBLN2, FBN1, FBXL15, FER1L6, FGF7, FHL2, FLT3, FMN2, FN1, FRG1, FUCA2, FYB1, G0S2, GADL1, GALNTL6, GAS2, GDPD1, GFPT2, GGT5, GIPR, GLA, GLCE, GMEB1, GML, GMNC, GNAL, GP1BA, GPD1, GPX3, GRIK2, GRK5, GRM8, GRXCR2, GSS, H1-0, H2BC21, HAND1, HCFC1R1, HEATR5B, HEY2, HIGD1B, HINT2, HIVEP3, HMCN2, HMGN3, HMOX2, HOOK1, HRH2, HSPB7, HTR4, ID3, IDH2, IDO1, IFI27, IFITM2, IFITM3, IFRD2, IFT25, IGFBP4, IGSF3, IL13RA1, IL17RB, IL17RD, IL1RAPL2, IL20RA, IQGAP2, IRF2, ITGA3, ITGAL, ITPRID1, JUNB, KBTBD11, KBTBD4, KCNE1, KIFC3, KNG1, KRTAP10-4, KSR2, KYAT1, LBH, LDAF1, LDHA, LDLRAD3, LINGO2, LMNA, LOXL1, LOXL2, LPCAT4, LRP1, LRP4, LRRC10, LRRC14B, LRSAM1, LRTM1, LSAMP, LTBP2, LZTFL1, MAN1C1, MANEA, MAP2K1, MAPKAPK3, MARCHF11, MBOAT1, MCTP2, MED22, MEF2C, MEIS1, MFHAS1, MFSD8, MGP, MGST1, MID1IP1, MKRN3, MOG, MRPL14, MTA1, MTSS2, MYC, MYH13, MYL6, MYT1L, NAT9, NBPF1, NDRG2, NHP2, NIPSNAP3B, NKX2-5, NOMO2, NRSN2, NT5C, NTRK3, NUDT4, NXN, OARD1, OPCML, P3H4, PAQR5, PCOLCE, PCYT1B, PDGFRB, PDPN, PES1, PFKM, PGM2L1, PHACTR3, PHETA1, PIAS3, PITPNC1, PITPNM2, PKNOX2, PLA2G2A, PLEKHJ1, PLN, PLP2, PLPP7, PLTP, PLXNC1, PMP22, POLR2I, PPARGC1B, PPIA, PPP1R12B, PPP1R13L, PPP1R16A, PPP1R17, PPP1R1A, PPP1R1C, PPP1R3C, PRELID2, PRELP, PROSER2, PSME2, PTGIS, PTMA, PTPRO, PYURF, PZP, RAB26, RABIF, RACGAP1, RANBP1, RANGRF, RAPH1, RASSF3, RBFOX1, RCAN1, RCAN3, RCC1, RCCD1, REEP2, RERG, RHOF, RNF122, RNF125, RNF220, RNF5, RPLP2, RPS18, RSU1, RTN4RL1, S100A10, S100A11, S100A4, SCN1A, SEC61B, SEL1L2, SEL1L3, SELENBP1, SELENOK, SELENOM, SELENOS, SEMA3A, SEPTIN6, SERHL2, SERPINB8, SERPINE1, SERPINF1, SERPING1, SERTAD3, SGCB, SGIP1, SH3BP2, SH3RF2, SHARPIN, SHISA4, SIGIRR, SLC1A2, SLC24A3, SLC25A39, SLC25A43, SLC29A1, SLC33A2, SLC35F2, SLC38A4, SLC75A1, SMC1B, SMIM35, SMTNL2, SMYD1, SNRPD2, SNRPG, SNTG1, SNTG2, SPATA24, SPDYE1, SPDYE2B, SPDYE5, SPHKAP, ST6GALNAC2, STEAP1B, STEAP2, STRIP2, STX10, STXBP6, SUMF2, SUOX, SWSAP1, TAS1R1, TBX20, TCEA3, TCEAL1, TCEAL9, TEAD2, TESC, TESK2, TF, TGFA, TIMM13, TIMP1, TLL2, TM4SF1, TMA7, TMC7, TMEM150A, TMEM220, TMEM38A, TMEM51, TMEM63B, TMEM65, TMUB1, TOGARAM2, TOR4A, TPGS2, TPM2, TRABD, TRIM65, TRIQK, TRPM1, TSBP1, TSLP, TSPEAR, TXNDC17, UBASH3B, UFM1, ULK3, USP39, VIM, VPS35, WDFY2, WFDC10B, WNT5B, ZAN, ZNF230, ZNF260, ZNF565, ZNF583, ZNF784

Column: NIHMS1835045-supplement-Supp_table_11_3.xlsx-control_PKP2-Gene
Genes (78): AQP4, ASAP3, B3GALT2, BHLHE40, BHLHE41, CBX3, CCDC69, CD58, CEP85L, CNN2, CNPPD1, CWC25, DMAC2, DUS3L, EFCAB5, EPOR, FAHD1, FAM50A, FGF13, FLT3, FPGS, GSS, H2AC20, HAND2, HDAC1, HES1, HRH2, IDH2, IGFBP7, INPPL1, ISOC1, ITGA3, KIFC3, LAMA5, LDHA, LMNA, LPCAT4, LRP4, MAN1C1, MAP3K11, MAPKAPK3, MCTP2, MID1IP1, MLF2, MRPL14, MTA1, MUS81, MYL6, NELFE, NKAPL, NKX2-5, PDE4B, PDGFRB, PIP4K2C, PKP4, PLP2, PPARGC1B, PPP1R1C, PTMA, RAD23A, RPLP2, RSU1, RWDD1, SELENOS, SNRPD1, SRSF10, SUMF2, SYP, TAS1R1, TBX20, TEAD2, TEX2, TMEM63B, TOGARAM2, TPM2, TRIQK, UGT2B7, VASP

Column: NIHMS1835045-supplement-Supp_table_11_3.xlsx-control_RBM20-Gene
Genes (19): CADM2, CPS1, DAZAP2, GJA1, GMEB1, GPC6, HRH2, KCNMA1, LRP1, MANEA, MARCHF11, NFE2L3, NKAPL, PAWR, PHACTR3, RALYL, SMC1B, TSPEAR, ZMAT4

Column: NIHMS1835045-supplement-Supp_table_11_3.xlsx-control_TTN-Gene
Genes (138): ACTB, ACTG1, ADAM12, ADH1B, ADRB1, AK9, APOD, AQP4, ARF5, ASIC3, ATAD3A, ATP2C2, ATP5ME, BCAM, BHLHE40, BLVRB, BMP7, C14orf119, CCL2, CFAP92, CFL1, CHL1, CHPF, CLEC2D, CLNK, COL15A1, CORO6, CPS1, CRIP2, CSMD1, DDX39A, DHRS1, EDA, EDARADD, EDNRB, EGR1, ENO4, EVA1A, FABP4, FAM43A, FER1L6, FLT3, FOS, GALNTL6, GBX1, GEM, GGT5, GMEB1, GNG11, GPX3, GRXCR2, GSS, H2AC20, H2BC21, H2BC5, HCFC1R1, HNRNPA1, HRH2, HSPB1, IDH2, IFITM2, IFITM3, IGFBP4, JUNB, KRTAP10-4, LDHA, LMNA, LPCAT4, LRGUK, LRRC10, LRRTM4, LSAMP, LZTFL1, MANEA, MED22, MEIS1, MGST1, MRPL14, MTA1, MYL6, NFE2L3, NKX2-5, NOP53, NR4A1, NR4A3, OPCML, PCDHB15, PCOLCE, PDGFRB, PHACTR3, PITPNM2, PLCG2, PLP2, PNRC1, PPARGC1B, PPP1R3C, PRPF31, PSME2, PTMA, PTMS, RCAN1, RNF122, RPL13A, RPL21, RPL23A, RPL27A, RPLP2, RPS18, RPS25, RPS27, RSU1, S100A16, SCART1, SELENOK, SELENOS, SH3BP2, SLC12A1, SLC25A39, SMPD1, SMTNL2, SMYD1, SNTG2, SPAG16, STX10, TAS1R1, TCEAL1, TEAD2, TESC, TLL2, TM4SF1, TMTC2, TOGARAM2, TPM2, ULK3, UQCR11, UROD, ZFP36L1, ZMAT4

Column: NIHMS1835045-supplement-Supp_table_35_5.xlsx-PKP2_control-Gene
Genes (6): CCDC30, PARD3B, PRKG1, RPS6KA2, ZBTB16, ZDHHC14

Column: NIHMS1835045-supplement-Supp_table_35_5.xlsx-TTN_control-Gene
Genes (22): ADGRF5, ADGRL2, ANO2, BTNL9, CCDC85A, FLT1, GFOD1, KCNB1, KIAA1217, LSS, MAP2, MCF2L, MECOM, NEURL1B, NOTCH4, NRP1, PDZD2, PTPRG, RGCC, SPARCL1, VWF, ZBTB16

Column: NIHMS1835045-supplement-Supp_table_11_9.xlsx-LMNA_control-Gene
Genes (293): ABCC2, ABCC3, ABCG2, ABI3BP, ABTB2, ACADL, ADAMTSL1, ADGRL3, ADTRP, AEN, AIMP2, AKAP8, ALCAM, ALKAL2, AMPH, ANKRD42, ANKRD45, ANTXR2, ARHGAP24, ARHGAP26, ARID5A, ARMH3, ARRDC3, ASF1B, ATP10D, ATP1B4, ATP2A1, B3GALT5, BACH2, BCL2, BEST4, BFSP2, BICC1, BICD1, BNC2, BRINP1, BRSK1, C14orf132, C1orf21, C21orf91, C5AR1, C5orf46, C5orf47, C6, CA5B, CACNA1B, CANX, CARMIL1, CAST, CBFB, CCDC6, CCN6, CDH1, CDH20, CDKN1A, CEP126, CKAP4, CLSTN2, CNKSR3, CNOT10, COL12A1, COL23A1, COMMD1, CPEB4, CPED1, CPNE8, CRB1, CREB5, CRIM1, CTC1, CYB5D2, CYP3A5, DAPL1, DCBLD2, DDAH1, DHRS9, DIPK2A, DIXDC1, DLGAP1, DNER, DNM1, DOCK5, DPEP1, DPYSL3, DTHD1, DUSP26, EDA2R, EDNRA, EGFR, EIF2AK4, ELL, EMC10, ERC2, ETNK2, EXOSC8, EXT1, FAM107B, FAM135B, FAM161A, FAM169A, FAM184A, FAM216B, FAT3, FEM1C, FKBP5, FLNA, FLNB, FLNC, FLT3, FNDC3B, FOXO1, FOXO3, FRMD5, FRMD6, FUT2, GABRB2, GADD45A, GEN1, GLIS3, GLRA3, GPNMB, GRB10, GRIA3, GRID2, GSDMA, GTF2IRD1, H3Y1, HDAC4, HEG1, HEPH, HLCS, HYAL4, HYOU1, ID2, IL1R2, IL27RA, IPO5, ITGA10, ITPR1, JAK2, KCNAB2, KCNJ3, KCNMB2, KCTD8, KDM4D, KIAA1958, KLHL4, KNDC1, LDLRAD4, LHX4, LMOD1, LOXL4, LPIN1, LRRC8A, LTBP1, MAN2A1, MAP1B, MAP2, MAP3K3, MAP3K7CL, MAPK10, MB21D2, MBOAT2, MDM2, MECOM, MEGF11, MERTK, MID1, MTM1, MYH11, MYL4, MYO1F, MYO5B, NEB, NNMT, NPIPB2, NPPA, NPPB, NPR3, NRK, NRXN3, NTRK2, OTOGL, OTULINL, PABIR2, PAK1, PARP8, PCDH10, PCDH9, PCSK5, PCYOX1L, PDE3B, PDZD2, PHF21B, PIK3C2G, PIK3R1, PIP4K2A, PKHD1L1, PLCE1, PLIN2, PPIL6, PPM1B, PPM1E, PPP2R2B, PREP, PRICKLE2, PRKCH, PROS1, PRUNE2, PTCHD4, PTPN13, PTPN14, PTPRQ, PXYLP1, RAPGEF6, RASAL2, RBMS3, REXO5, RHOBTB1, RNF216, ROCK2, RPGRIP1, RPN1, RPS6KA2, RRAS2, RTN4, SAMHD1, SCAMP4, SEMA3G, SEMA4D, SETX, SGCE, SHF, SLAIN2, SLC18A1, SLC1A3, SLC22A6, SLC25A21, SLC25A30, SLC25A41, SLC44A1, SLC6A6, SLC7A8, SLIT2, SLITRK4, SLN, SMC6, SOD2, SORT1, SPATS2L, SPMIP2, SPOCK1, SPP2, STAC2, STAT4, STK26, SVIL, SYTL2, TBCK, TFIP11, TGFB2, TGM3, TMTC1, TPM3, TPRN, TSHZ2, TSPAN1, TTC23L, TTLL7, TXNRD1, UBR4, UCHL1, UNC80, URAD, USP53, VCL, WEE1, WNT9A, WT1, XPO1, XPR1, YBX3, YWHAG, ZBTB16, ZBTB34, ZDHHC14, ZMAT1, ZNF106, ZNF385D, ZNF516, ZNF561, ZNF844, ZSCAN4

Column: NIHMS1835045-supplement-Supp_table_11_9.xlsx-PKP2_control-Gene
Genes (128): ABI3BP, ADGRG3, AKT3, ALDH1A2, ANKRD45, ANTXR2, ARHGAP24, ARHGAP26, ATAD2, ATP1B4, ATRNL1, B3GALT4, BCL2, BICC1, BNC2, BRINP1, C1orf21, C5orf46, C5orf47, C6, CA7, CA8, CACNG7, CARMIL1, CD28, CEP126, CIB2, COL23A1, CPEB4, CPM, CPNE8, CRIM1, CYP3A5, DDX21, DHRS3, DIXDC1, DLGAP1, DNAH17, DNER, DOCK5, DUSP26, EDNRA, EGFR, EGLN3, ETNK2, EXT1, EYS, FAM184A, FGD4, FKBP5, FNDC3B, FNIP2, FOXO1, FOXO3, FRMPD4, GLIS3, GNA15, GRIA3, GXYLT2, HCN1, KCNMB2, KCTD8, KDM4D, KLHDC9, KNDC1, LDLRAD4, LIMD1, LMOD1, LRRC8A, LRTM3, LTBP1, MAOA, MAP3K7CL, MAPK10, MECOM, MMP2, MMRN1, MUC13, MYH15, MYL1, MYL4, NEB, NFE2L1, NLRP2, NPPB, NRXN3, P2RY14, PCSK5, PDZD2, PID1, PIK3R1, PIP5K1A, PKHD1L1, PLCZ1, PLIN2, PPM1E, PRICKLE2, PROS1, RHOBTB1, RPS6KA2, RRAS2, SARM1, SCN7A, SH3RF3, SHD, SLC1A3, SLC44A1, SLC7A8, SPMIP2, SPOCK1, SYNPR, TBC1D8, TFDP2, TMEM164, TMTC1, TPD52L1, TPM3, TUB, UACA, UNC5D, USP53, VWDE, WNT9A, XPR1, YBX3, ZBTB16, ZNF135, ZNF563

Column: NIHMS1835045-supplement-Supp_table_11_9.xlsx-PVneg_control-Gene
Genes (79): ANKRD45, ANTXR2, ARHGAP24, ATP1B4, BACH2, BCL2, BEND2, BICC1, BMPR1B, BNC2, CARMIL1, CD93, CHODL, CLSTN2, COL12A1, CTIF, DCLK1, DDAH1, DHRS9, DMGDH, DOCK8, DUSP6, EDA2R, EEF1A1, ERC2, EXT1, EYS, FGF13, FNIP2, GBE1, GDF15, GRID2, HSPA5, ID1, IKZF1, INHBA, ITGBL1, KCNMB2, KCNQ5, KCNT2, LTC4S, MAP3K7CL, MID1, MT-ATP6, MT-CO2, MT-CO3, MT-CYB, MT-ND3, MTHFD1L, MYL4, NALF1, NCOA7, NNMT, NPPA, NPPB, NRXN3, P3H2, PANX2, PDIA6, PI16, PID1, PIP4K2A, PLIN2, PPP2R2B, RNF216, RPL6, RTN4, SLAMF6, SLC6A1, SLC6A6, SLITRK4, SOX18, SPMIP2, SPOCK1, SULF1, UCHL1, ZC3H12D, ZC3HAV1, ZMYND10
